Paper: PMC3572987
Source: Rummagene, which extracts columns of genes from supplementary tables. Genes are given as human symbols even where the study used another organism, and not in the table's order.

Column: pone.0056308.s001.xls-etoposide_regulated_genes-GENE
Caption: by both conditions, and 8 genes were induced by etoposide and repressed by EVI1 (**Table S1**)  Genes regulated by EVI1 , etoposide, or both in U937 cells. (XLS)  Click here for additional data file
Genes (388): NUPR1, ADGRG5, SLC4A8, HLA-DRB5, AMER1, ARID5B, NCF1, TNF, IQCN, DHRS9, ENC1, NR2F2, SLA, NAV3, GPR141, LGALS3, SOCS2, GSN, GPRIN3, SLC7A7, GPR65, SAMD9L, TRIM38, SEL1L3, TM4SF19, USP53, LAX1, ARHGAP25, SH2D1B, NOP16, SIGLEC5, TNS1, CD300A, RIOX2, BTG2, SAT1, TCIRG1, ENTPD1, CA6, DCUN1D3, GPR82, S100A9, CD36, ATP10D, EPAS1, DHODH, IL10, IL10RA, SLC44A2, LILRB4, NR1D2, JAG1, TGIF2, SLC16A6, FABP4, PARP14, KHK, CD244, NLRC4, PUS7, SLC2A3, ANKRD22, ICAM3, TMEM217, FPR1, TMEM140, ITGA7, UNC5C, CILK1, TMEM156, TSC22D3, SAMD9, MAFB, HMOX1, FGD3, ARL2, CARD6, FOSL2, KRT86, GEMIN5, ADGRE1, CXCR3, FERMT1, MBLAC2, LACC1, NLRP12, CCL3, CD52, IL18, AQP9, ZFP36L1, CFH, SLC5A6, PLEKHO2, GPR63, GPR35, WDR4, PNRC1, ZNF566, CD300C, NKG7, NFE2, IL1RN, ALCAM, LAT, MEFV, ZNF385A, RNASE6, MAML2, CD79A, RTL3, IL1R1, TTYH2, ITGAX, BTG1, MRPS26, GPR84, SIGLEC15, GPR18, PRMT3, KIR2DL2, SCAMP5, MRPL12, MGAM, CYTH4, ANKRD13B, VWA5A, YPEL5, WDR3, PTGS2, TNFAIP6, REXO4, PDCD2L, ADAT2, IL1A, C5AR1, CYP4F12, DAPP1, ICAM1, S100B, OSGEPL1, AIM2, LRRC2, ZFP36, ERV3-1, SH2D3C, SPP1, ABHD4, CLU, EVI2A, FDXACB1, SYTL3, RESF1, HBEGF, OASL, GDF15, SERPINA1, H2BC12, GBP2, PRSS12, TGFBI, MOV10, GNG2, OLFML2B, CCDC186, IL7R, ARHGAP18, SEMA6B, TMEM177, CAPN5, SPSB1, CXCL8, DOCK4, FBXO32, UPP1, S100A3, CYTIP, RASGRP3, COLQ, KIR2DL1, VIT, CD1C, CD22, KRT81, HSPA4L, PNPLA8, ITGB7, GABARAPL1, TREM1, THEM6, JUN, MMP19, SDS, TMEM71, IL18RAP, KIR3DL2, ZNF117, TYROBP, FPR2, CD86, TLR7, SUCNR1, HAVCR2, SLC37A4, SMOX, ADORA3, FUCA1, LAMB3, SLC9A9, FAP, POLR3G, TDO2, TXLNB, FOS, E2F5, TTLL7, IFI6, TREML2, NRG4, C5AR2, SLAMF7, OAS1, CYBB, POLR1C, TGFA, MVP, CTU2, TLR6, PDLIM7, KIR2DS4, MYC, JAML, TCN2, C1orf174, ARHGEF3, HLA-DMA, PSD3, DCSTAMP, BEND3, OAS3, PPP1R15A, KIR3DL1, KCNMB1, FCER2, BBS5, ACOX2, LRP10, DUSP10, ALKBH6, LILRA5, KCNE1, IPCEF1, CARD19, CDKN1A, TCP11L2, GGT1, CCRL2, TNFAIP2, ALDH1B1, SIGLEC9, MLLT11, C15orf61, EMP1, PEAK3, PLD6, RHOH, ABCA3, MACC1, TNFSF4, HDDC3, PRDM1, CD101, IRAK2, TMT1A, DLX2, ABCA7, FPR3, RBM47, CYP1A1, CCL1, ADGRL1, COQ8A, EHD2, ECM1, IL1B, UBALD2, BMF, C3AR1, SLC12A6, TMEM154, MILR1, CCL7, CEMIP2, ITGAM, THBD, SDSL, SFXN4, RSAD1, TANGO6, HP, ACSF2, CCND2, TNFRSF21, DUSP6, OR5B21, ZNF749, CREB3L3, SP140L, NFKB2, CPEB4, SLC27A2, ATOSA, PODXL, THBS1, FCER1G, MRM1, ADGRE3, STAP1, LILRB3, P2RY14, GPR34, DEPTOR, CYSLTR2, IER3, BIN2, LY96, SLC33A2, KIR2DS1, LSP1, NFE2L3, BCL3, CX3CR1, ITGAL, CYLD, UQCC3, SULT1B1, GPR132, DUSP5, P2RX7, PHLDA1, MXD1, KIR2DL3, CCL23, SPATA12, C3, ADD3, USP44, SLFN5, S100A8, NOD2, RGS1, SLC27A4, KIR2DL4, FGL2, TXNIP, ARRDC3, MYOF, CFP, FGR, CADM1, MERTK, TMEM231, WIPI1, GLIPR1, TFAP4, RHOC, CD82, CR1, ANGPT4, TRIB1, EGR1, SLC25A15, SERPINE1, REPS2, CCR1, MAP1LC3B2, NCF2, GDPD3, NAV1, CD48, ADCY4, PLIN2, SGK1, BCL6, ACTR5, DDIT3, MMP8, FFAR2

Column: pone.0056308.s001.xls-EVI1_regulated_genes-GENE
Caption: by both conditions, and 8 genes were induced by etoposide and repressed by EVI1 (**Table S1**)  Genes regulated by EVI1 , etoposide, or both in U937 cells. (XLS)  Click here for additional data file
Genes (72): DNAJC15, PDE9A, TXNDC2, EMP1, TREML2, CR1, SASH1, CDKN1A, FAM135B, NEGR1, TMEM106B, NUPR1, DDHD2, EIF4EBP1, CD96, NEO1, FCGR2A, P2RY2, HLA-DRB3, YOD1, LSP1, RYR2, CLDN12, NFE2L3, QNG1, ACTL8, RPP25, EFR3B, STAR, LMNB1, LTBP1, IL18RAP, F13A1, ABCA3, PCDHB9, ZNF117, LSM1, HLA-DRA, SERPINE2, DOCK9, PLAG1, PLPP5, GPR65, ASH2L, H3C11, FERMT1, LETM2, ALCAM, ZHX2, CD74, ABI3, CNIH3, IER3, THBD, HLA-DRB5, DNAJA4, TBC1D19, LAT, CD79A, RTL8C, RAB11FIP1, CYBB, MS4A3, TM2D2, CD52, C3AR1, ERV3-1, TNFSF10, CD300A, HGF, IPCEF1, ANKRD22

Column: pone.0056308.s001.xls-COMMON-Unnamed_0
Caption: by both conditions, and 8 genes were induced by etoposide and repressed by EVI1 (**Table S1**)  Genes regulated by EVI1 , etoposide, or both in U937 cells. (XLS)  Click here for additional data file
Genes (25): CD79A, ZNF117, ANKRD22, GPR65, IPCEF1, ABCA3, CR1, HLA-DRB5, ALCAM, CD300A, CD52, CDKN1A, NUPR1, CYBB, NFE2L3, IER3, LSP1, LAT, C3AR1, THBD, FERMT1, ERV3-1, IL18RAP, TREML2, EMP1
